Source: Rummagene, which extracts columns of genes from supplementary tables. Genes are given as human symbols even where the study used another organism, and not in the table's order.

Genes (218): GIPC2, SLC5A10, SLC10A2, TM6SF2, SBK2, ALDH4A1, UBAP2, SLC22A16, PTN, SAMSN1, AS3MT, FER1L6, XYLB, SLC2A5, ADH6, FGA, ALDOB, PLA1A, GJB6, ALDH8A1, CYTH4, ASB9, DAO, VNN1, SH3TC1, HOGA1, SLC3A1, DAB2, CYB5A, GATM, C1orf115, SLCO2B1, ACSM5, KCNK16, SLC5A9, CYP24A1, DDC, AADAC, DNAJC22, PGM5, BCO2, IFI30, EMP1, HAVCR1, VSX2, APOA1, ADRA1B, KMO, GSTA4, FBP2, CDH17, CUBN, CYP1A2, XDH, IYD, HAAO, ACSM3, C1orf210, AKR1E2, TMEM98, UPB1, SLC15A5, BAAT, TTR, CTH, CLDN10, CYP3A4, NAV3, SLC6A13, CR1L, MYOM1, NMNAT3, CHAT, FGB, F13B, PTPN20, AMBP, NR1I3, SYTL5, SULT1C3, GYS2, A1CF, PIPOX, SLC13A5, VEPH1, ACMSD, KRT18, MIOX, RP2, MASP1, PPP1R1C, CYBRD1, GREM2, NEU2, MAT1A, SLC67A1, TMEM174, SELENBP1, SLC13A3, BCL2L15, MC5R, LCAT, SLC1A1, MARVELD3, TMPRSS2, FAH, DIO1, F7, SLC25A48, AGR2, MAMDC2, GCNT4, SLC6A19, CLIC5, SLC22A7, APOB, AGXT, TMEM82, AMH, PAFAH2, MGARP, ENPEP, PRNP, SLC15A2, GJB1, PSAT1, ACE2, NR1H4, PLEK2, PCK1, UGT1A1, DGAT2, SLC47A2, ANPEP, SLC5A1, HOXD4, FMO3, CYP19A1, APOH, PDZK1, STAC, SLC23A3, GC, CAPN13, FAM234A, PKIB, HGD, AMN, SLC51A, ABCB1, SLC16A4, ANTKMT, ASTL, GSTA3, DPEP1, LGALS2, ENTPD1, KCNJ15, HGFAC, NSMF, BCO1, CDHR2, FABP1, CYP4F11, ADH1C, CREB3L3, TTC36, FABP5, PRMT8, CYP1A1, OTOGL, CRYAB, CLRN3, DEF8, HAO2, HPGDS, ANKS4B, TINAG, MEOX1, SLC16A12, SUSD3, FST, SUSD2, PGLYRP2, VAV2, GOLT1A, SLC23A1, SIGIRR, MAB21L2, PLTP, TMEM140, TMEM230, SLC5A8, BAIAP2L2, VILL, SLC26A6, GPD1, APOC3, UNC93A, BPHL, RASSF2, PLA2G12B, SLC13A1, TMPRSS7, PDZK1IP1, HNF4G, SLC26A1, HNF4A, G6PC1, RGN, IAPP, CSTA, SLC34A1, SLC5A11, ASPA, MELTF, MYO7A, SLC24A2
Column: 41598_2022_17726_MOESM2_ESM.xlsx-Supplementary_Table_S2-Unnamed_1
Caption: using sorted PGCs. Approximately 15.7 million total reads per sample were obtained (Supplementary Table **S1**)  Supplementary Information 2

Paper: PMC9385715
